Paper: PMC5006517
Gene lists read by software from the paper's tables and supplementary files (Rummagene). Names were converted to human gene symbols, whatever the organism studied; row order is not kept.

Column: 13071_2016_Article_1769.nxml--Anticodon
Caption: Thirty-six genes including **1**  Summary data for the annotated mitochondrial genome of Cladotaenia vulturi–TGTGCATTCGTATGATAGTAAACGTCCGTGTTGGAACATTACTGCGTCGCTTCA
Genes (10): CAT DOCK11 GAA GCA GGT1 ITGA2B QPCT SFXN1 TBX1 TGM2
